Paper: PMC3475703
Gene lists read by software from the paper's tables and supplementary files (Rummagene). Names were converted to human gene symbols, whatever the organism studied; row order is not kept.

Column: pone.0047787.s002.pdf-0-Target_Gene
Caption: family and/or miR-182 family miRNAs in each gene are shown in the supplemental materials (**Table S2**)  miR target prediction (PDF)  Click here for additional data file
Genes (7): UBE2I SUMO2 SUMO1 UBA2 SUMO3 UFM1 NEDD8
